Paper: PMC12108962
Gene lists read by software from the paper's tables and supplementary files (Rummagene). Names were converted to human gene symbols, whatever the organism studied; row order is not kept.

Column: jir-18-6653.nxml-Table_1-Gene
Genes (5): IL6, MMP3, GAPDH, ADAMTS5, COL2A1
